Gene lists read by software from the paper's tables and supplementary files (Rummagene). Names were converted to human gene symbols, whatever the organism studied; row order is not kept.

Genes (12): ASXL1, CEBPA, DNMT3A, IDH1, IDH2, KRAS, NRAS, PTPN11, SMC1A, SMC3, STAG2, WT1
Column: 41467_2021_21233_MOESM5_ESM.xlsx-Figure-1C-Unnamed_0

Genes (299): ABCA13, ABI3, ACSM1, ADA2, ADAMTS1, ADAMTS2, ADAMTS3, ADAMTS7, ADAP2, ADCY6, ADGRE3, AEBP1, AIF1L, ANG, ANXA5, APOBEC3A, AQP9, ARHGEF10L, ARMH4, ASGR1, ASGR2, ASPNAT, ATP7B, ATRNL1, AVPR1A, BAMBI, BMX, BSPRY, C19orf38, C1QA, C1QB, C1QC, C1QTNF4, C2, C5AR1, CABP4, CARD14, CASP5, CAV1, CAV2, CBX2, CCDC152, CCL1, CD14, CD163, CD1D, CD300E, CD300LB, CD34, CDA, CDCA7L, CDH13, CDH2, CDH9, CDKN2B, CEACAM3, CEBPD, CEP70, CHST15, CLDN10, CLEC10A, CLEC14A, CLEC1A, CLEC4F, CLEC7A, CNTN1, COL14A1, COL5A1, COL6A1, CPA3, CRACD, CRISPLD2, CTSH, CTXN1, DBN1, DES, DNAH11, DNTT, DOCK1, DPF1, DPP10, DPPA4, DPY19L2, DPYSL3, DSG2, DTX4, DYTN, DZIP1, EBI3, EHD2, FAT1, FBP1, FCER1G, FCGR2A, FCGR2B, FCGR2C, FCGR3A, FCGR3B, FCGRT, FCN1, FERMT1, FFAR2, FGD2, FGL2, FGR, FOLR2, FOXC1, FPR1, FTO, FUT6, FXYD6, GAS2, GATA2, GBP1, GNG4, GPBAR1, GPC6, GPR12, GRIK5, GUCY1A1, GUCY2C, GYG2, HDC, HHIP, HK3, HMOX1, HSPA4L, HSPA6, IFI30, IGLL1, IGSF6, IL10, IL17RE, IL33R, ITGB8, JCAD, KCNE1, KCNH3, KCNJ2, KCNK5, KCTD12, KHDRBS3, KIAA1549, KIF26B, KIF7, KNDC1, KRT17, KRT18, KRT8, LAMC1, LAPTM4B, LARP6, LCA5, LGALS2, LGALS3, LIFR, LILRA5, LILRA6, LILRB2, LILRB3, LILRB5, LIPN, LMX1B, LRATD1, LRP1, LRRC25, LRRK2, LTBP1, LUM, LY96, LYNX1, LYZ, MAFB, MAP1A, MDFI, MEFV, MEX3A, MEX3B, MMP2, MPEG1, MS4A3, MS4A4A, MSLN, MSR1, MYCN, MYLK2, MYO1B, MYO7A, NCF1, NCR2, NEBL, NEK10, NETO1, NFAM1, NKD2, NLRC4, NLRP12, NPL, NRG1, OLR1, P2RY13, P3H3, PALM, PARD3, PCDHB13, PCDHGB2, PDE9A, PDK4, PILRA, PLA2G7, PLBD1, PLEKHA6, PLXNB1, PNMA8A, PPARG, PRAME, PRLR, PRR15, PTK7, PXDN, RBFOX2, RBM47, RCN3, REN, RGL3, RGMA, RNASE1, RRAS, S100A12, S100A8, S100A9, SAMD4A, SCARA3, SCN2A, SCN9A, SDC3, SECTM1, SELENOP, SERPINA1, SEZ6L2, SHANK1, SHANK3, SHD, SHISA4, SHROOM1, SHROOM4, SIGLEC1, SIGLEC11, SIGLEC7, SIGLEC9, SIRPD, SLC11A1, SLC15A3, SLC16A9, SLC27A6, SLC44A5, SLC46A2, SLC6A12, SLC7A2, SLC7A7, SLCO2B1, SMO, SNCAIP, SOX4, STOX2, SULT1C4, SV2A, TANC1, TBC1D16, TEAD3, TIMD4, TLR5, TLR7, TLR8, TMEM132A, TMEM176A, TMEM176B, TNFRSF19, TNFRSF8, TRNP1, TRO, TTLL6, TWIST1, TYMP, UNC5A, USP44, VANGL2, VCAN, VPREB1, VSIG4, WNT7B, WT1, ZDHHC15, ZMYND15, ZNF521, ZNF695, ZNF703, ZNF704, ZNF711
Column: 41467_2021_21233_MOESM5_ESM.xlsx-Figure-2A-Unnamed_0

Genes (10): C1QA, CD14, CD163, CDH2, GPR12, MARCO, MDFI, MSR1, PLXNB1, ZNF521
Column: 41467_2021_21233_MOESM5_ESM.xlsx-Figure-2B-gene

Paper: PMC7886883
